Paper: PMC6697076
Source: Rummagene, which extracts columns of genes from supplementary tables. Genes are given as human symbols even where the study used another organism, and not in the table's order.

Column: v1.xml-Table_2-Active_smoking_age_21; v1.xml-Table_3-Active_smoking_age_41_50
Genes (10): BRCA1, CCND2, CDKN2A, FHIT, GSTP1, RARB, SCGB3A1, SFN, SYK, YES1

Column: v1.xml-Table_4-Gene
Genes (9): BRCA1, CCND2, CDKN2A, FHIT, GSTP1, RARB, SCGB3A1, SFN, SYK

Column: v1.xml-Table_5-Unnamed_0
Genes (10): BRCA1, CCND2, CDKN2A, FHIT, GSTP1, PQBP1, RARB, SCGB3A1, SFN, SYK
